Gene lists read by software from the paper's tables and supplementary files (Rummagene). Names were converted to human gene symbols, whatever the organism studied; row order is not kept.

Genes (1680): AAGAB, AASDH, ABAT, ABCA2, ABCA7, ABCB7, ABCB8, ABCC1, ABCE1, ABHD12, ABHD17C, ABITRAM, ABL2, ABRAXAS2, ABTB2, ACAD10, ACBD4, ACD, ACKR3, ACOT11, ACOT7, ACOX2, ACOX3, ACSF2, ACTA2, ACTG1, ACTMAP, ACTN1, ACTN4, ACTR2, ACTR3, ADAM15, ADAM19, ADAMTS1, ADAMTSL4, ADARB1, ADCY7, ADD2, ADGRA3, ADGRE5, ADGRG6, ADIRF, ADK, ADRA2A, ADSS1, AEN, AGBL5, AGFG1, AGGF1, AGPAT5, AGTRAP, AHI1, AIF1, AIFM3, AIG1, AIRIM, AK2, AKT1S1, ALAD, ALDH16A1, ALDH1A2, ALDH2, ALDH4A1, ALDH5A1, ALDH6A1, ALG12, ALG6, ALS2CL, AMIGO1, AMIGO2, AMPD3, ANAPC2, ANGEL2, ANKFY1, ANKRD13A, ANKRD13D, ANKRD35, ANKRD46, ANKRD49, ANO10, ANXA6, ANXA7, AOX1, AP1B1, AP2A1, APBB3, APCDD1, API5, APLP2, APMAP, APOO, APPL2, ARB2A, ARG2, ARHGAP19, ARHGAP27, ARHGAP31, ARHGAP33, ARHGAP42, ARHGAP45, ARHGEF1, ARHGEF18, ARHGEF19, ARHGEF25, ARID3A, ARL6IP6, ARL8B, ARMC5, ARMH3, ARPP21, ARSD, ASF1B, ASL, ASS1, ATAD3A, ATF3, ATF6B, ATG13, ATG16L2, ATG4A, ATG4D, ATG9A, ATMIN, ATP13A1, ATP13A2, ATP1B1, ATP6AP1, ATP6V0E2, ATP6V1B2, ATP8B1, ATRAID, AXL, B3GALT4, B3GLCT, B4GALT1, BAG6, BAIAP2L1, BAK1, BAMBI, BBIP1, BCAR3, BCCIP, BCKDK, BCL2L12, BDH1, BDNF, BICD1, BICDL1, BLCAP, BLOC1S2, BMAL1, BMAL2, BMS1, BPHL, BRCC3, BRD3, BRF1, BRF2, BRIX1, BSG, BSPRY, BTBD10, BTBD2, BTD, C1GALT1, C1QL1, C1RL, C1orf159, C1orf52, C22orf39, C2orf68, C2orf76, C3, C6orf47, CA12, CAAP1, CABIN1, CABLES1, CABLES2, CACHD1, CACNB1, CALM3, CAND1, CANT1, CAP1, CAPN5, CAPZA1, CARF, CARNMT1, CASP9, CAT, CBX7, CC2D1B, CCDC15, CCDC191, CCDC43, CCDC47, CCDC50, CCDC59, CCDC69, CCDC85C, CCDC88B, CCDC9, CCDC9B, CCHCR1, CCN2, CCNA2, CCNC, CCND1, CCND3, CCNJ, CD44, CD68, CD99L2, CDC16, CDC20, CDC25A, CDC25B, CDC37, CDC42EP3, CDC42SE1, CDIP1, CDK16, CDK6, CDKN2C, CDKN2D, CDT1, CEBPD, CELF2, CEMIP, CENPO, CENPT, CEP131, CEP19, CEP250, CEP83, CEP95, CERCAM, CERK, CERS1, CERS6, CETN2, CFAP119, CFAP410, CHAC2, CHAF1A, CHEK2, CHORDC1, CHST2, CHSY1, CHTF18, CIART, CIITA, CLCN7, CLIP1, CLN6, CLSTN1, CLTC, CMPK1, CMSS1, CNKSR1, CNNM3, CNPPD1, CNPY3, CNTNAP1, CNTROB, COASY, COCH, COG4, COG8, COL11A1, COL9A2, COMMD2, COMMD9, COPB1, COPS5, COPS8, COQ10A, COQ8B, CORO1A, CORO1C, CORO6, COX20, CPE, CPEB2, CPED1, CPPED1, CPSF3, CPT1C, CPTP, CRABP1, CRACR2B, CREB3L4, CREBZF, CREG1, CRIM1, CROT, CRY1, CRYAB, CRYZ, CSDE1, CSE1L, CSPG4, CSRP2, CTSC, CTSD, CTSO, CTSV, CTTN, CUL2, CUL3, CUL9, CXXC1, CXorf38, CYB5D2, CYB5R3, CYFIP1, CYFIP2, CYP26B1, CYP27B1, CYP2S1, CYP2U1, CYRIB, D2HGDH, DACT1, DAGLB, DARS1, DBN1, DBP, DCAF11, DCAF12, DCAF13, DCAF7, DCBLD1, DCBLD2, DCTN2, DDAH1, DDB2, DDX10, DDX18, DDX20, DDX21, DDX41, DDX5, DDX52, DDX55, DEDD, DEF8, DELE1, DENND1A, DENND3, DENND5A, DENND6A, DET1, DEXI, DGAT1, DGCR2, DGKD, DGKQ, DHRS1, DHX29, DIPK1B, DIS3, DKK2, DLD, DNAAF10, DNAAF2, DNAJA4, DNAJB4, DNAJC2, DNAJC22, DNAJC24, DNAJC25, DNAJC3, DNAJC5, DNAJC7, DNM1L, DNTTIP2, DOCK4, DOK4, DPCD, DPF1, DPF3, DPH3, DPYSL2, DRC10, DSC2, DSC3, DSE, DSTYK, DUS3L, DUS4L, DUSP1, DUSP14, DUSP19, DUSP28, DUSP5, DUSP8, DVL2, DYNC1I2, DYRK1A, DZIP1L, DZIP3, E2F1, E4F1, ECE1, ECH1, ECHDC1, ECPAS, EDC3, EDEM1, EEIG1, EEPD1, EFL1, EFR3B, EHD1, EHMT2, EIF1AX, EIF2A, EIF2D, EIF2S1, EIF2S2, EIF3A, EIF3J, EIF3L, EIF4H, EIF5, ELK3, ELL2, ELMOD2, ELMOD3, ELOA, ELOVL4, EME2, EML2, ENC1, ENDOV, ENGASE, ENHO, ENKD1, ENOX1, ENOX2, EPAS1, EPB41, EPHX1, EPOR, EPRS1, ERCC2, ERCC4, ERG, ERGIC1, ERICH1, ERLIN2, ERMARD, ESYT1, ETAA1, ETF1, ETS1, EVA1C, EVI5L, EXOSC10, EXT1, EZR, F8, FADS3, FAH, FAM114A2, FAM131A, FAM171A2, FAM184B, FAM204A, FAM234A, FAM241B, FAM81A, FANCC, FANCG, FARP2, FASTKD2, FBF1, FBLN1, FBRS, FBXL4, FBXL6, FBXO28, FBXO41, FBXO44, FBXO7, FECH, FERMT2, FGF10, FHL3, FILIP1L, FLNB, FLOT2, FLT1, FLYWCH2, FMNL2, FN3KRP, FNTA, FOS, FOSL1, FOXD2, FOXF2, FOXM1, FOXN3, FOXP1, FPGT, FRAT2, FSAF1, FSTL1, FTCDNL1, FTSJ1, FUCA1, FUCA2, FUT4, FUT8, FXYD6, G2E3, G3BP1, G6PD, GABPB1, GABRA1, GADD45G, GALC, GALM, GALNT12, GANC, GAPDH, GARS1, GAS6, GATA2, GATAD1, GATD1, GBA1, GCAT, GCH1, GCLC, GCLM, GDAP2, GDF11, GDI1, GFRA2, GGA1, GGA2, GGCX, GGPS1, GHDC, GIT1, GJB2, GLB1, GLIPR1, GLIS3, GLMN, GLMP, GLS, GLT8D1, GMEB2, GMIP, GMPPA, GNAZ, GNG10, GNG7, GNL2, GNL3, GNPNAT1, GOLT1B, GPAA1, GPAT3, GPATCH4, GPR146, GPR153, GPRC5B, GPRIN3, GRAMD1A, GRAMD1B, GRAMD4, GRHL1, GRIN3B, GRK2, GRN, GRSF1, GSK3B, GSPT1, GSS, GSTK1, GTF2F1, GTF2F2, GTF2H1, GTPBP4, GTPBP8, GTSE1, GUCD1, GUF1, GYG2, GYPC, GYS1, H2AJ, H2AZ2, HADHA, HADHB, HARBI1, HAUS4, HAUS5, HBEGF, HBS1L, HCN2, HDAC11, HDAC2, HDAC3, HDAC4, HDAC6, HEMK1, HEXA, HEY1, HIC1, HINT3, HIRIP3, HJURP, HLA-DMA, HLA-DMB, HMG20B, HMGCR, HNMT, HNRNPH3, HOMER3, HOXA5, HOXB3, HOXB4, HOXB6, HOXB7, HOXC10, HPDL, HPS4, HPSE, HR, HS1BP3, HSD11B1L, HSP90AB1, HSPA13, HSPA14, HSPA2, HSPA4, HSPB7, HSPG2, HSPH1, HUNK, HUWE1, HYI, HYOU1, ICE2, IDE, IDH2, IDUA, IFFO1, IFRD1, IFT122, IFT38, IGFBP3, IGFBP6, IGFLR1, IGLON5, IL11RA, IL13RA1, IL18, IL6R, IL7R, ILK, INCENP, ING5, INKA2, INPP5B, INPP5J, INPPL1, INTS1, INTS13, INTS8, IPO7, IPO9, IQANK1, IQGAP3, IRF2BP2, IRGQ, ISM1, ITGA2, ITGA3, ITGA5, ITGA7, ITGAE, ITGB2, ITGB3, ITGB4, ITGB7, ITM2C, ITPK1, ITPKA, ITPR1, IVNS1ABP, JADE2, JAG1, JMJD6, JMJD8, KATNB1, KAZALD1, KBTBD8, KCNC4, KCNH2, KCNMA1, KCTD1, KCTD18, KDM6B, KHK, KIF22, KIF2C, KIF4A, KIF7, KIFC2, KLC4, KLF13, KLF15, KLF6, KLHDC2, KLHDC3, KLHDC8B, KLHL20, KLHL22, KLHL27, KLHL29, KLHL36, KLHL7, KLK10, KMT5C, KPNA1, KPNA2, KPNA4, KPNB1, KRABD3, KSR1, L3HYPDH, LACTB, LAMP1, LAMP2, LARP1B, LARP4, LARS1, LASP1, LCP1, LDAH, LEMD2, LEPROT, LGALS3, LGMN, LHX9, LIAS, LIG1, LIPE, LMAN1, LMLN, LMNA, LMO2, LMO4, LMO7, LONP1, LONRF3, LPP, LRP11, LRP5, LRP8, LRRC24, LRRC41, LRRC45, LRRC8B, LRRC8C, LSG1, LSM14B, LSP1, LTBP3, LTBP4, LTC4S, LTV1, LY96, LYAR, LYRM7, LYSMD2, LZTFL1, MADCAM1, MAEA, MAGEH1, MAK16, MAMLD1, MANSC1, MAP1B, MAP2K1, MAP2K3, MAP3K1, MAP3K4, MAP3K7CL, MAP4K2, MAP4K4, MAPK14, MAPK3, MAPK8IP2, MARCHF8, MARK3, MARK4, MAST4, MATCAP1, MCM2, MCM3, MDGA1, ME1, MED12, MED15, MED17, MED23, MED28, MEF2D, MEGF8, MEN1, MET, METAP1, METTL15, METTL25B, METTL27, MFF, MFSD12, MFSD2A, MGRN1, MIB2, MICAL1, MIER2, MIIP, MIMS2, MINDY1, MINPP1, MIS12, MISP, MKS1, MLX, MLYCD, MMD, MMP11, MMP14, MMP15, MMS19, MORF4L1, MOV10, MPHOSPH6, MPND, MPP1, MPP2, MPPE1, MPST, MR1, MRC2, MRE11, MREG, MRM1, MRPL32, MRPL39, MRPL42, MRPL52, MRPS10, MRPS22, MRPS31, MSH5, MSL3, MSN, MSRA, MT-ATP8, MT-CO3, MT-CYB, MT-ND1, MT-ND2, MT-ND4, MT-ND5, MTARC2, MTERF3, MTHFD1, MTHFD1L, MTIF3, MTMR1, MTMR14, MTMR2, MTPAP, MTREX, MTRF1, MTX2, MXD3, MXI1, MYB, MYBL2, MYCBPAP, MYCL, MYLIP, MYO19, MYO1E, MYORG, NAA15, NAA20, NAA25, NAA35, NAA40, NAA50, NACA, NADSYN1, NAE1, NAGA, NBAS, NBL1, NCAPD2, NCAPH, NCAPH2, NCBP2, NCKAP1L, NCS1, NDE1, NDFIP1, NDRG1, NDUFAF1, NDUFAF7, NDUFS2, NDUFV1, NEDD9, NEO1, NET1, NETO2, NEXN, NFATC2IP, NFE2, NFE2L1, NFXL1, NHERF1, NHERF2, NIFK, NIPAL3, NISCH, NKIRAS2, NKPD1, NLGN2, NLRC5, NLRX1, NME3, NME4, NMNAT1, NMNAT3, NOC3L, NOL10, NOL11, NOL4L, NOL7, NOP58, NOXA1, NPC1, NPEPL1, NPHP4, NPTX1, NR1D1, NR2F1, NR2F2, NR4A1, NR4A3, NRAS, NRDC, NRP1, NSMF, NT5C2, NT5DC1, NUAK2, NUBPL, NUCB1, NUDT16, NUDT16L1, NUDT18, NUDT5, NUDT6, NUMA1, NUP210, NUP35, NUP50, NUPR1, NUS1, NVL, NXF1, OARD1, OBSL1, OCRL, OGG1, OLFML2B, OPA1, ORC3, ORC5, ORMDL3, OSGEPL1, OTULINL, OXA1L, P2RX4, P2RX7, P3H3, P4HTM, PACRGL, PACS2, PAFAH2, PAK1IP1, PAK4, PAK5, PALB2, PALM, PALS2, PAPLN, PAQR8, PARN, PARP11, PARP14, PARVA, PASK, PAWR, PBDC1, PBXIP1, PCCB, PCDH12, PCGF6, PCIF1, PCOLCE, PCSK4, PDCD7, PDE12, PDE4D, PDE8A, PDK3, PDLIM5, PDXK, PDXP, PEA15, PELI3, PEPD, PEX1, PEX12, PEX19, PEX6, PFKFB3, PFKL, PFKP, PGAP6, PGD, PGGT1B, PGM3, PGS1, PHF10, PHF7, PHKA1, PHKA2, PI4K2B, PIBF1, PICALM, PIDD1, PIEZO1, PIF1, PIGH, PIGS, PIGV, PIK3AP1, PIK3C2B, PIP4P1, PITRM1, PKM, PKN1, PKN3, PLA2G4A, PLA2G6, PLAA, PLAC8, PLAGL1, PLCG1, PLD3, PLEKHA1, PLEKHA3, PLEKHG3, PLEKHG5, PLEKHH3, PLIN4, PLOD1, PLOD2, PLPPR3, PLRG1, PLXNA3, PLXND1, PMEPA1, PNCK, PNKD, PNKP, PNMA2, PNPLA2, PNPLA6, PNPLA7, PODNL1, PODXL2, POLD1, POLR1F, POLR3F, POMGNT1, POR, PPAT, PPCS, PPHLN1, PPID, PPIF, PPIP5K1, PPM1F, PPM1K, PPME1, PPP1R11, PPP1R18, PPP1R1C, PPP1R35, PPP1R9B, PPP2CA, PPP2CB, PPP2R2A, PPP2R5A, PPP2R5B, PPP3CC, PPP4R3A, PPWD1, PRELID3B, PRKAB1, PRKAR1A, PRKCD, PRKCE, PRKD2, PRKRA, PRMT3, PROCA1, PRORP, PROSER2, PRPF40B, PRPSAP1, PRR19, PRSS23, PSMA1, PSMA6, PSMC2, PSMD12, PSMD14, PSRC1, PTGES, PTGR3, PTGS2, PTP4A2, PTPN7, PTPRR, PUM3, PUS7L, PWP1, PXMP2, QARS1, QNG1, QPRT, QSOX1, QTMAN, RAB10, RAB11FIP3, RAB18, RAB1A, RAB26, RAB28, RAB33B, RAB37, RAB7A, RABGAP1L, RACGAP1, RAD17, RAD51B, RAD54L, RALA, RANBP2, RAP1GDS1, RARS1, RASGRP2, RASL10A, RASSF5, RBKS, RBM14, RBM18, RBM19, RBM3, RBM45, RBP4, RCBTB2, RCC2, RCSD1, RDM1, REEP6, RETREG2, RETSAT, REXO5, RFC2, RFC5, RFX5, RHBDF1, RHBDF2, RHBDL1, RHOBTB2, RHOV, RHPN1, RILPL1, RIMKLA, RIOK1, RIOK2, RIPK1, RLIG1, RMI2, RMND5B, RMP64, RND1, RNF103, RNF115, RNF135, RNF14, RNF157, RNF168, RNF187, RNF207, RNF208, RNF215, RNF217, RNPEP, ROM1, RPF1, RPF2, RPS6KA1, RPS6KB2, RPS6KC1, RRAGB, RRN3, RSL1D1, RSL24D1, RTCA, RTKN, RTN4, RUBCN, RUFY3, RUNX1, RWDD4, RXRA, RXYLT1, RYK, S100PBP, S1PR2, S1PR5, SACK1B, SACS, SAMD4A, SAPCD1, SAR1A, SARS2, SAXO3, SAYSD1, SC5D, SCAMP4, SCD5, SCLT1, SCMH1, SCN4B, SCNN1A, SCNN1D, SCPEP1, SDAD1, SEC11C, SEC22C, SEC23B, SECISBP2, SEH1L, SELENOI, SELENON, SELENOP, SELENOT, SEMA3F, SEMA4A, SEMA4B, SEMA4C, SEMA4D, SEPTIN10, SEPTIN11, SERBP1, SERPINB10, SERPINE1, SERPINE2, SERPINF1, SESN1, SESN2, SFMBT1, SFXN1, SGK1, SH2B2, SH2B3, SH2D3C, SH3BP5L, SH3GLB1, SH3RF1, SHC4, SHMT2, SIAE, SIGIRR, SIPA1, SIRT3, SIRT5, SIVA1, SIX5, SLAIN2, SLC12A2, SLC16A13, SLC16A5, SLC16A6, SLC20A1, SLC22A17, SLC22A31, SLC25A10, SLC25A24, SLC25A25, SLC25A34, SLC25A43, SLC29A1, SLC2A11, SLC2A4RG, SLC2A6, SLC30A5, SLC30A7, SLC33A1, SLC35B2, SLC35B3, SLC40A1, SLC41A1, SLC41A3, SLC43A1, SLC44A2, SLC4A1AP, SLC51A, SLC66A3, SLC7A11, SLC7A5, SLC9A9, SMAD6, SMAD7, SMAP2, SMARCD2, SMARCD3, SMARCE1, SMIM1, SMIM19, SMO, SMPD1, SMTN, SMU1, SMURF2, SMYD2, SNRNP25, SNX20, SNX33, SORBS3, SORT1, SP140, SPA17, SPAG4, SPAG5, SPARC, SPECC1, SPINT2, SPON2, SPP1, SPRYD7, SPTLC2, SQLE, SRD5A3, SREBF1, SRFBP1, SRGAP1, SRP19, SRP72, SRPK3, SRSF2, SRSF4, SSB, SSH3, SSR3, SSX2IP, ST3GAL3, ST6GAL1, ST7L, STAG3, STBD1, STEAP3, STING1, STK10, STK17A, STT3A, SUGCT, SUGT1, SUPT6H, SUPT7L, SUSD1, SWAP70, SYNCRIP, SYNE3, SYNGR1, SYNJ2BP, SYNM, SYTL1, SYTL2, TADA1, TADA3, TAF1B, TAF5, TAGLN, TANGO2, TASOR, TBC1D10B, TBC1D2, TBC1D22B, TBC1D30, TBC1D8, TBX3, TCF7L1, TCN2, TCP1, TDG, TDP2, TEAD1, TEAD2, TEDC2, TEF, TEFM, TELO2, TENM3, TERF2IP, TEX261, TFB2M, TGFB2, TGS1, THAP1, THAP8, THBS3, THEM4, THEM6, THRA, THUMPD1, TICAM1, TIFA, TIMP3, TIPARP, TIPRL, TK2, TKFC, TKT, TLE3, TLE6, TLL2, TMBIM1, TMC6, TMC8, TMCO4, TMEM120A, TMEM121, TMEM131L, TMEM143, TMEM144, TMEM170A, TMEM185A, TMEM205, TMEM240, TMEM260, TMEM38A, TMEM42, TMEM63C, TMEM8B, TMEM9, TMEM97, TMOD1, TMUB2, TMX3, TNC, TNFRSF11B, TNFRSF12A, TNFRSF1A, TNIP1, TNRC18, TNXB, TOMM34, TONSL, TOP1, TOP1MT, TOR1AIP2, TOR4A, TP53INP2, TP73, TPCN2, TPP2, TPRG1L, TPX2, TRA2A, TRIB1, TRIM13, TRIM3, TRIM36, TRIM37, TRIM41, TRIM45, TRIM56, TRIM65, TRIT1, TRMT10A, TRMT10B, TRMT13, TRMT44, TRMT6, TRMT61B, TRNT1, TROAP, TRPC4AP, TSC22D2, TSC22D4, TSEN34, TSLIG3A, TSLIG3B, TSPAN14, TSPAN15, TSPAN2, TSPAN32, TSPAN33, TSPAN4, TSPYL1, TST, TTC19, TTC27, TTC38, TTC39B, TTC7A, TTC8, TTYH2, TTYH3, TUBA4A, TUBB2A, TUFT1, TWF1, TWIST1, TXNIP, TXNL1, TXNRD1, TYMS, TYRO3, TYSND1, TYW3, UAP1, UAP1L1, UBE2K, UBE2V2, UBE3A, UBL7, UBR4, UCHL3, UFM1, UGDH, ULK1, ULK2, ULK3, UNC119, UNC13D, UNC50, UNKL, UPP1, UPRT, UQCRC1, URI1, USH1C, USP12, USP15, USP19, USP20, USP38, USP43, USP7, UST, UTP15, UTP25, UTP3, VARS1, VASP, VAV3, VCPKMT, VEGFC, VGF, VILL, VIM, VMAC, VMP1, VPS50, VPS9D1, VSIR, VWA7, VWF, WDR1, WDR27, WDR31, WDR35, WDR43, WDR53, WDR5B, WDR75, WDR89, WDR91, WDTC1, WHR1, WIPF3, WLS, WNT2B, WRAP73, WWC2, XPC, XRCC3, XRCC4, XRCC6, YDJC, YME1L1, YOD1, YPEL1, YPEL4, YTHDF2, YWHAQ, YY1, ZBED8, ZBTB21, ZBTB24, ZBTB47, ZC3H7B, ZC3H8, ZCCHC3, ZCCHC9, ZDHHC1, ZDHHC21, ZFP14, ZFP30, ZFP69, ZFP90, ZFTRAF1, ZFYVE21, ZHX2, ZMIZ2, ZMPSTE24, ZMYM6, ZNF140, ZNF180, ZNF202, ZNF219, ZNF25, ZNF266, ZNF274, ZNF32, ZNF331, ZNF354A, ZNF354C, ZNF362, ZNF365, ZNF383, ZNF395, ZNF438, ZNF503, ZNF527, ZNF554, ZNF565, ZNF566, ZNF572, ZNF613, ZNF688, ZNF697, ZNF706, ZNF791, ZNF800, ZNF839, ZNF850, ZNHIT6, ZZZ3
Column: mgen-12-01826-s020.xlsx-TableS15-EXTERNAL_GENE_NAME_THP-1

Paper: PMC13600463 (part 4 of 4)
